Paper: PMC8623738
Gene lists read by software from the paper's tables and supplementary files (Rummagene). Names were converted to human gene symbols, whatever the organism studied; row order is not kept.

Column: jof-07-00938.nxml--Cytokines
Caption: The analyzed pro- and anti-inflammatory cytokines are shown in **Table 3**  Detection of cytokines. Median values for all group determinations are shown in pg/mL, followed by their corresponding 25–75 interquartile range in parenthesis. Abbreviations of each group of individuals are the same in all figures. The presence of cytokines was determined using the LEGENDPLEX Human Inflammation Panel (BioLegend) in BAL samples of hospitalized patients (details in the Section 2)IL-1βTNF-αIFN-γIL-12p70IL-18IL-6IL-17IL-23IL-33IL-5IL-13IL-10CXCL8CCL2
Genes (8): CXCL8, CCL2, IL17A, IL5, IL18, IL10, IL6, IL13
